Paper: PMC11978732
Gene lists read by software from the paper's tables and supplementary files (Rummagene). Names were converted to human gene symbols, whatever the organism studied; row order is not kept.

Column: CTM2-15-e70275-s001.pdf-1-Human_Gene
Genes (5): GAPDH, HIF1A, IFNA1, IFNB1, IRF3
